Gene lists read by software from the paper's tables and supplementary files (Rummagene). Names were converted to human gene symbols, whatever the organism studied; row order is not kept.

Genes (5): MX1, CRHR2, LPL, RPL15, FAS
Column: jpsa-54-185.nxml--Gene
Caption: 8 selected genes had the same expression patterns as Solexa sequencing (Fig. 3 and **Table 5**)  Comparison of mRNA expression level of DGEs in the treatment group and control groupHSP70PPAR-αCRHR2MXLPLFASGAL2RPL15

Genes (6): CRHR2, LPL, MX1, HSPA1A, RPL15, FAS
Column: jpsa-54-185.nxml--GENE

Paper: PMC7477217
